Gene lists read by software from the paper's tables and supplementary files (Rummagene). Names were converted to human gene symbols, whatever the organism studied; row order is not kept.

Genes (5): C3, C4A, C5, C6, C7
Column: medscimonit-29-e939939.pdf-19-Unnamed_0

Paper: PMC10286633
